Paper: PMC12497589
Source: Rummagene, which extracts columns of genes from supplementary tables. Genes are given as human symbols even where the study used another organism, and not in the table's order.

Column: fonc-15-1653538.nxml-Table_2-Target
Genes (15): ALB BCL2 CDK2 CXCL12 CYP19A1 EGFR ESR1 ESR2 IGF1R KDR PARP1 PTGS2 SERPINE1 SMAD3 SRC
